Paper: PMC12189484
Gene lists read by software from the paper's tables and supplementary files (Rummagene). Names were converted to human gene symbols, whatever the organism studied; row order is not kept.

Column: behavsci-15-00721.nxml-Table_3-Unnamed_0
Genes (8): C2, C4A, C3, C5, C7, C9, C12orf57, C6
